Paper: PMC10990734
Source: Rummagene, which extracts columns of genes from supplementary tables. Genes are given as human symbols even where the study used another organism, and not in the table's order.

Column: mmc1.docx-0-Gene
Genes (5): SOX9 YWHAZ IL10 OCLN GAPDH
